Paper: PMC3527584
Gene lists read by software from the paper's tables and supplementary files (Rummagene). Names were converted to human gene symbols, whatever the organism studied; row order is not kept.

Column: pone.0052648.s003.docx-0-Unnamed_0
Caption: Coverage of FA genes. (DOCX)  Click here for additional data file
Genes (15): FANCA FANCF FANCG FANCI BRIP1 FANCC PALB2 FANCE RAD51C FANCB FANCD2 SLX4 FANCL FANCM BRCA2
